Paper: PMC13683613
Source: Rummagene, which extracts columns of genes from supplementary tables. Genes are given as human symbols even where the study used another organism, and not in the table's order.

Column: Table1.docx-11-Protein
Genes (11): IGFBP4 OIT3 ACKR1 CST3 CFD KRTDAP RNASE1 RBP4 ATRN APOH CCL14

Column: Table1.docx-12-Protein
Genes (18): APOC4 VDAC2 ALB GOLGA2 LPA HSP90B1 APOB TOMM20 CANX APOC1 VDAC1 HSPA5 APOC2 APOC3 APOE CYC1 APOA1 APOA2

Column: Table1.docx-13-Protein
Genes (16): APOA1 APOE APOC4 ALB VDAC1 CANX APOC1 HSP90B1 HSPA5 VDAC2 CYC1 APOB APOA2 APOC2 APOC3 LPA
